Paper: PMC10800016 (part 3 of 3)
Source: Rummagene, which extracts columns of genes from supplementary tables. Genes are given as human symbols even where the study used another organism, and not in the table's order.

Column: table_s5_20230913_ddad186.xlsx-FvsC_-_DUX4_II-Unnamed_1
Genes (908): ABCF1, ABI3BP, ABLIM2, ACAA2, ACADVL, ACTA1, ACTB, ACTC1, ACTG1, ACTR1A, ACYP2, ADAMTS6, ADARB1, ADCY9, ADK, ADRM1, AEBP2, AHNAK, AHSA1, AIF1L, AK1, AKAP13, AKAP6, AMBRA1, ANAPC10, ANAPC11, ANK2, ANK3, ANKRD10, ANKRD17, ANO6, ANXA6, AOPEP, AP2M1, AP2S1, APBB2, APLP2, APOO, APRT, ARF1, ARHGAP10, ARHGAP24, ARID1B, ARL6IP4, ARLN, ARPC3, ASAP1, ASB1, ASB5, ATAD2B, ATF5, ATP5F1A, ATP5F1B, ATP5F1E, ATP5IF1, ATP5MC1, ATP5MC2, ATP5MC3, ATP5MG, ATP5MJ, ATP5PB, ATP5PF, ATP6V0B, ATP6V0E1, ATP6V1E1, ATP6V1F, AURKAIP1, AUTS2, AVL9, B2M, BABAM2, BAIAP2L1, BANF1, BCAM, BCAP31, BCKDHB, BICD1, BIN1, BIRC6, BMPR1A, BNC2, BOP1, BRK1, BSG, BTF3, C19orf53, C1QBP, C1orf21, CACNA2D1, CALM1, CALR, CAMK2D, CAMKMT, CAPNS1, CAVIN1, CAVIN3, CBLB, CBR4, CCDC124, CCDC7, CCDC80, CCDC85B, CCNA1, CCNH, CCT2, CCT3, CCT5, CCT6A, CCT7, CCT8, CD151, CD63, CD81, CD99, CDC37, CDH13, CDK13, CDK8, CDKAL1, CDKN1A, CDV3, CELF2, CENPB, CEP112, CFL1, CFL2, CHCHD10, CHCHD2, CHD3, CHMP2A, CHMP4B, CHPF, CIAO2B, CKB, CKM, CLASP1, CLIC1, CLPTM1L, CLSTN2, CLTB, CNP, COBLL1, COL1A1, COL1A2, COL3A1, COL6A1, COL6A2, COPE, COPS6, COPS9, COPZ1, COX4I1, COX5A, COX5B, COX6A2, COX6B1, COX7A2, COX7B, COXFA4, CRIM1, CRIP2, CRYAB, CSDE1, CSRNP3, CSRP2, CST3, CSTB, CTBP2, CTNNA3, CUTA, CYB5R1, CYB5R3, CYC1, CYCS, DAD1, DBI, DBN1, DCLK1, DCTN3, DDAH2, DDT, DDX17, DDX21, DDX24, DDX3X, DDX54, DENND1A, DES, DHX38, DIAPH2, DIP2C, DMAC1, DMD, DNAJA1, DPH6, DRAP1, DSTN, DTNA, DYNC1H1, DYNC1I2, DYNLL1, DYNLL2, DYNLRB1, DYNLT1, DYRK1A, ECH1, ECHS1, EDF1, EEF1A1, EEF1B2, EEF1D, EEF2, EHBP1L1, EID1, EIF1, EIF2S2, EIF3A, EIF3B, EIF3I, EIF3L, EIF4A1, EIF4E2, EIF4G1, EIF4G2, EIF4G3, EIF4H, EIF5A, EIF5B, ELF1, ELOB, ELOC, EMC6, EMP3, ENO1, ENO3, ENOX1, ERC1, ERH, ETFB, EXOC4, EXOC6, EXOC6B, F13A1, FAAP20, FAF1, FAM110B, FAM120B, FAM168B, FAM50A, FARS2, FAU, FBXL17, FBXL7, FER, FGF13, FHIP1A, FHIT, FHL1, FHOD3, FIS1, FKBP2, FKBP3, FKBP8, FLII, FLNA, FLNC, FLRT2, FMN1, FMNL2, FN1, FNDC3A, FNDC3B, FOXN3, FOXO1, FOXO3, FOXP1, FOXP2, FRAS1, FRY, FSTL3, FTH1, FTL, FTO, FUNDC2, FXR2, GABARAP, GABARAPL2, GADD45GIP1, GALNT18, GAPDH, GBE1, GHITM, GLCCI1, GOLGA8B, GPATCH8, GPC1, GPHN, GPS1, GPS2, GPX4, GRINA, GRK3, GRN, GSK3B, GSN, GSTP1, GTF2F1, GTF2IRD1, GUK1, H2AZ1, H2AZ2, H3Y1, HDAC9, HDGF, HDLBP, HECW2, HINT1, HLA-A, HLA-B, HLA-C, HMBOX1, HNRNPA1, HNRNPA2B1, HNRNPK, HNRNPM, HSBP1, HSD17B10, HSF1, HSP90AA1, HSP90AB1, HSP90B1, HSPA5, HSPA8, HSPB1, HSPB3, HSPH1, HTRA1, IDH2, IFI27, IFI6, IFITM3, IGF2BP2, IL17B, IL32, ILF2, IMMP2L, INPP4B, INPPL1, INTS1, IQCK, IRAK1BP1, ISG15, ISOC2, ITGB1BP2, ITGBL1, ITM2B, ITM2C, ITPA, JMJD1C, JOSD2, JPT1, JSRP1, KANSL1, KANSL1L, KARS1, KAZN, KCNB1, KCND2, KCNMA1, KDM6A, KIAA0825, KIF13A, KIF1C, KMT2C, KPNA6, KPNB1, LAMA2, LAMB2, LAMP1, LAMTOR2, LAMTOR4, LAMTOR5, LDHA, LDHB, LDLRAD3, LGALS1, LHFPL6, LMAN2, LMNA, LPP, LRRC39, LRRFIP1, LSM3, LUC7L3, MAGED2, MAGI1, MAGI2, MAP1A, MAP1B, MAP2K2, MAP3K5, MAP4K3, MAP7D1, MAPK8, MARCHF1, MARCHF3, MARCKS, MBD3, MBD3L2, MBD3L2B, MBD5, MBNL1, MCC, MCPH1, MCU, MDH2, MECOM, MED13L, MICOS13, MIPOL1, MLIP, MLLT10, MLLT11, MNAT1, MPC2, MRFAP1, MRPL14, MRPL20, MRPL28, MRPL41, MRPL51, MRPL52, MRPS12, MRPS21, MRPS33, MRPS34, MRPS7, MSRB3, MT-ND6, MTSS1, MUSK, MVP, MYBPC1, MYBPC2, MYBPH, MYDGF, MYH1, MYH2, MYH3, MYH7, MYH8, MYL1, MYL11, MYL12A, MYL12B, MYL2, MYL4, MYL6, MYL6B, MYL9, MYO18B, MYO1C, MZT2B, N4BP2L2, NAALADL2, NAP1L1, NAV2, NBEAL1, NCAM1, NCBP2, NCOA2, NDUFA12, NDUFA6, NDUFA8, NDUFAB1, NDUFAF3, NDUFB10, NDUFB11, NDUFB3, NDUFB7, NDUFB9, NDUFS5, NDUFS6, NDUFS8, NEGR1, NES, NFAT5, NFE2L1, NFE2L2, NHP2, NLGN4X, NNMT, NOP10, NPAS2, NPAS3, NPC2, NPM1, NQO1, NRBP1, NSMCE2, NUCLEOLIN, NUDC, NUDT14, NUDT16L1, ODC1, OGT, OLFML2B, OOEP, OST4, P4HB, PA2G4, PABPC4, PALLD, PAN3, PARD3B, PARK7, PCBP1, PCCA, PDE10A, PDE4DIP, PDGFC, PDHA1, PDIA4, PDIA6, PDXDC1, PDZRN3, PEA15, PEBP1, PFDN2, PFDN5, PFDN6, PFN1, PGAM1, PGK1, PHB1, PHB2, PHLDA3, PHPT1, PIN1, PINK1, PKHD1, PKM, PKNOX2, PLCB4, PLCL1, PLEC, PLEKHA7, PLIN3, PLPP1, PLPP3, POLR2L, POMP, POSTN, PPA1, PPARGC1A, PPDPF, PPIA, PPIB, PPM1E, PPM1L, PPP1R14B, PPP2R1A, PPP3CA, PPP4C, PPP6R1, PRDX1, PRDX5, PRDX6, PRELID1, PRKD1, PRKN, PRMT1, PRR16, PSAP, PSMA4, PSMA7, PSMB1, PSMB2, PSMB5, PSMB6, PSMB7, PSMC1, PSMC3, PSMC4, PSMD2, PSMD3, PSMD4, PSMD8, PSME1, PTK2, PTPN12, PTPRG, PTPRK, PTPRM, PUF60, QKI, QTMAN, R3HDM2, RABAC1, RABGAP1L, RAC1, RACK1, RAN, RANBP2, RAP1GDS1, RAPH1, RARRES2, RASA1, RASAL2, RB1, RBFOX1, RBM8A, RBP1, RBX1, RECK, REEP5, RELCH, REV3L, RFTN1, RFX3, RHOA, RIPOR2, RNF217, RNH1, ROMO1, RPL10, RPL10A, RPL13, RPL13A, RPL14, RPL15, RPL18, RPL19, RPL23, RPL23A, RPL27A, RPL28, RPL29, RPL32, RPL34, RPL35, RPL35A, RPL36, RPL36AL, RPL37A, RPL39, RPL4, RPL41, RPL5, RPL6, RPL7, RPL7A, RPL8, RPLP0, RPLP1, RPLP2, RPS11, RPS14, RPS15, RPS16, RPS19, RPS19BP1, RPS2, RPS20, RPS23, RPS24, RPS27A, RPS27L, RPS3, RPS4X, RPS4Y1, RPS5, RPS6, RPS8, RPS9, RPSA, RSL1D1, RTL8C, RTN2, RTN4, RTRAF, RUNX1, RUNX2, S100A10, S100A11, S100A13, S100A16, S100A4, S100A6, SAMD4A, SAP18, SBF2, SCAND1, SCD, SCFD2, SCMH1, SDF2L1, SEC61G, SELENOK, SELENOM, SELENOW, SEMA6B, SERBP1, SERF2, SERPINF1, SERPINH1, SESN1, SET, SETD7, SF3B2, SF3B5, SGCB, SGCD, SGCG, SGTA, SH3RF3, SIK3, SKP1, SLC20A2, SLC25A3, SLC25A5, SLC25A6, SLC38A6, SLC4A2, SLX9, SMPX, SMTN, SMYD3, SNED1, SNRNP200, SNRPB, SNRPB2, SNRPC, SNRPD2, SNRPD3, SNRPE, SNTB1, SNU13, SOD1, SORBS1, SOS1, SOX11, SPAG7, SPARC, SPCS1, SPIDR, SQSTM1, SRP14, SSBP2, SSH2, SSNA1, SSR2, SSR3, SSR4, ST13, ST6GALNAC5, STARD13, STEAP1B, STIP1, STK25, STK3, STMN1, STOML2, STRAP, STUB1, SUB1, SUPT4H1, SUPT5H, SVIL, SYNPO2L, TAGLN, TALDO1, TBC1D19, TBC1D5, TBCB, TBCK, TCAP, TCF12, TCP1, TEAD1, TECR, TENM3, TFPI, TGFB2, TIMM10, TIMM13, TIMM8B, TIMP1, TLE5, TLN1, TLN2, TMA7, TMBIM6, TMCC1, TMED9, TMEM108, TMEM117, TMEM132A, TMEM135, TMEM144, TMEM147, TMEM160, TMEM50A, TMSB10, TMSB4X, TNFRSF12A, TNNC1, TNNC2, TNNI1, TNNI2, TNNT1, TNNT2, TNNT3, TNPO1, TNS3, TOMM20, TOMM7, TP53I3, TP63, TPI1, TPM1, TPM2, TPT1, TPTEP2-CSNK1E, TRAK1, TRDN, TRIM28, TRIM9, TRIO, TRIR, TRMT112, TSC22D1, TSPO, TTC28, TTN, TUBA1A, TUBA1B, TUBA1C, TUBB, TUBB2A, TUBB4B, TUBB6, TUFM, TUT4, TXN, TXNRD1, UBA52, UBB, UBC, UBE2E2, UBE2L3, UBE2M, UBL5, UBR1, UBXN1, UCP2, UGGT2, UMAD1, UNC45B, UQCR10, UQCRB, UQCRC1, UQCRFS1, UQCRH, UQCRQ, USP11, USP22, USP25, USP3, USP54, UST, UTRN, VAMP5, VAT1, VCP, VDAC1, VDAC2, VIM, VMP1, VPS13B, VPS13C, VPS28, VPS54, WDFY3, WDR1, WSB1, WWOX, XKR6, XRCC6, YBX1, YWHAB, YWHAE, ZBTB16, ZBTB20, ZCCHC7, ZEB1, ZFAND3, ZMAT2, ZMYM2, ZNF106, ZNF385B, ZNF428, ZNF438, ZNF44, ZNF608, ZNF622, ZNHIT1, ZSWIM6

Column: table_s7_20230913_ddad186.xlsx-FourCell-Unnamed_1
Genes (303): ABHD2, ACCSL, ADAMTS9, ADAMTSL1, ADCY5, AFAP1, AFF1, AIFM1, AIMP2, AKR1C3, ALDH9A1, ALMS1, AMBRA1, ANKRD13A, ANKRD6, AP1M1, ARHGAP17, ARHGAP26, ARHGAP45, ARMC8, ASTL, ASXL1, ATF2, ATL2, ATP6V0D1, AURKC, BARX2, BHLHE40, BORCS5, BUB1, BUD13, C6orf52, CACNA2D1, CALML4, CAMK2G, CCDC127, CCDC88C, CCNB3, CCND2, CCNI, CCNO, CDC45, CDCA7L, CEP85, CERS2, CFAP92, CHAMP1, CNNM2, CNOT7, COPS7B, CREB5, CRPPA, CSF1R, CSRNP2, CSRP1, CSTF1, CTNNB1, DAAM2, DCAF1, DCT, DDX47, DDX59, DEDD, DIRAS3, DLG3, DNAH10, DNAH3, DRC11, DTX2, DUSP10, DYNC2H1, DYRK1A, EEF2K, EFCAB10, EIF4A2, EIF4ENIF1, ELMO1, ELMO2, ELP3, EMILIN2, EMX1, ENG, EPB41L2, EPHB1, EPS15L1, ERC2, EXO5, FAM117A, FAM90A12, FAM90A24, FANCI, FBLN5, FBXO34, FBXW12, FER, FHOD3, FMN1, FNIP2, FSTL4, FUT8, GAB1, GABBR2, GCNT3, GFRA2, GID4, GIT2, GNA14, GNAT2, GOLM1, GPR143, GPR39, GRHL2, GSAP, GSDME, GSE1, GTF2A1L, GUCY1A2, H1-1, H1-8, HABP2, HAUS4, HAUS8, HDAC9, HDC, HDLBP, HIP1R, HIVEP1, HMCES, HOMER2, HOXA7, HSF2BP, HSPA1B, IFT38, IGFBP3, IGSF10, IMPA1, INTS8, INTS9, IP6K1, IRAG2, ITM2C, JAG1, JPH3, KALRN, KATNAL1, KCNK9, KIAA1549L, KIF3C, LGALS8, LIMK1, LINGO2, LPCAT4, LRRC8D, LRRTM4, LTA4H, MADD, MAPKAPK2, MBP, MCM2, MCM3, MED13, MED16, MED20, MGAT5, MGRN1, MLX, MPP2, MRNIP, MSL3, MVP, NAV3, NCK2, NDE1, NDRG4, NEO1, NF1, NFYC, NLRP11, NLRP5, NOAZFP, NOP56, NR2E1, NR3C2, NUDT21, ODF2, OLFML1, OR8G5, OSBPL10, PADI6, PATL2, PCSK5, PDE6C, PDPK1, PDPR, PHACTR3, PHF8, PIP4K2A, PITRM1, PLA2G4C, PLAGL2, PLEK2, PLEKHG1, PLS1, PNLDC1, POLB, POLR1E, PPL, PPP1R3C, PPP6C, PPT2, PRDM10, PRDM2, PRDM4, PSTPIP1, PTK2B, PTPN3, R3HDM4, RADIL, RAE1, RASA3, RASSF5, RBBP4, REC114, RHBDD1, RIMKLA, RIOK3, RMC1, RMP64, RND1, RNF10, RNF122, RNF38, RPH3A, RPUSD4, RYR2, S100PBP, SAMD4A, SAMHD1, SAP130, SEC24C, SECISBP2, SENP8, SERHL2, SFR1, SGMS2, SIGLEC10, SIN3A, SLC39A6, SLC6A5, SLIT3, SMN1, SMURF1, SPDYC, STIP1, STK32B, STX12, SUPT3H, SVOPL, SYT2, SYTL3, TAMM41, TASOR2, TBC1D14, TBX5, TCF20, TCOF1, TECPR2, TECTA, THBS4, TIFA, TJAP1, TMEM248, TMEM9, TOMM34, TOR3A, TRAFD1, TRIO, TSC1, TUBAL3, TUBG2, UBE2D3, UBXN11, UCP2, UIMC1, USP11, VCPIP1, VPS72, VWA5A, WDR26, WDR7, WFDC2, WWOX, XYLT1, ZFPM2, ZHX3, ZNF16, ZNF222, ZNF227, ZNF229, ZNF346, ZNF652, ZNF875, ZSWIM3

Column: table_s7_20230913_ddad186.xlsx-EightCell-Unnamed_1
Genes (413): ADNP2, AHCTF1, AKAP8, ALPG, AMD1, ANKHD1, ANKRD50, AP1G1, AP4M1, API5, ARHGAP11A, ARK2N, ARL17B, ARL4D, ARL6IP1, ATAD2, ATG101, ATG12, ATG13, ATG14, ATG16L1, ATP5IF1, AZIN1, BCL2L11, BCOR, BMP4, BNIP2, BRAP, BRDT, BTAF1, BTG1, BZW1, C1GALT1, C1orf52, C21orf91, C2orf69, C8orf33, CBLN1, CCDC12, CCK, CCNA1, CCNE1, CCNQ, CCNYL1, CCSAP, CDC6, CDCA5, CDKN2AIP, CDR2, CEP55, CEP85L, CFAP20, CFAP97, CHMP1A, CHTOP, CKAP2L, CLK4, CLP1, CPHXL, CS, CSRNP1, CTCF, CTNNBL1, CTRB2, CUL2, DAZAP2, DBR1, DCAF13, DCLRE1B, DDI2, DDIAS, DDX20, DDX3X, DDX5, DIS3, DNAJA1, DNAJB1, DNAJB6, DNAJB9, DUSP12, DUXA, DUXB, DYNLL1, DYNLL2, E4F1, EEF2, EIF1, EIF1AD, EIF3L, EIF4A3, EIF5, ELL2, ELOA, EOLA2, ESS2, FAM133B, FAM13B, FAM53C, FAM89A, FASTKD5, FBXL12, FBXL3, FBXO31, FBXO33, FBXO5, FBXW7, FGFR1OP2, FOXN2, FOXR1, FRS2, FUT4, GABPA, GLA, GLS, GNAI3, GPATCH3, GPBP1L1, GPR155, GTF2B, H1-2, H2AC6, H2BC12, H2BC21, H2BC4, H2BC8, H3-7, H3Y1, H3Y2, HAPSTR1, HIPK3, HMGN4, HNRNPAB, HNRNPCL1, HNRNPCL2, HNRNPCL3, HNRNPL, HSPA2, HSPA5, IER5, IFRD1, IL17D, ILF2, INO80C, INTS6, INTS6L, ISY1, KBTBD6, KDM5B, KHDC1, KHDC3L, KIAA1191, KITLG, KLF10, KLF17, KLF5, KLHL11, KLHL15, KLHL21, KPNA2, LEUTX, LHX2, LSG1, LUC7L, LUC7L2, LUZP1, MAD2L1BP, MAGEA12, MAGEA2, MAGEA3, MAGEA4, MAGEA6, MAP1LC3B, MAP1LC3B2, MAPK6, MAT2A, MBD3L2, MBD3L2B, MBD3L3, MBD3L5, MED26, MED4, METAP2, MEX3B, MFAP1, MFSD2A, MKRN1, MRPL43, MRPS21, MSANTD5, MYC, NABP1, NARF, NCBP2AS2, NFATC2IP, NFYA, NKIRAS1, NMT2, NOL10, NOL11, NOLC1, NRBF2, NUFIP1, NUP153, NUP58, NUP98, NUSAP1, NXF1, OSER1, PALS1, PAXBP1, PCBP2, PDCL, PDRG1, PFKFB3, PHACTR4, PHAX, PIK3R4, PIM1, PIP4P1, PLAAT3, PMAIP1, PMM1, PNISR, PNN, PNP, PNRC1, PNRC2, POLE3, POLH, POLR2A, POLR2C, POTEM, PPM1D, PPP1CC, PPP1R15A, PPP4R3A, PPP6R3, PPTC7, PQBP1, PRAMEF1, PRAMEF11, PRAMEF12, PRAMEF13, PRAMEF14, PRAMEF15, PRAMEF17, PRAMEF18, PRAMEF19, PRAMEF2, PRAMEF20, PRAMEF25, PRAMEF26, PRAMEF27, PRAMEF4, PRAMEF5, PRAMEF6, PRAMEF8, PRAMEF9, PRPF38A, PRPF38B, PRR20G, PTP4A1, QRICH1, R3HCC1L, RAB1A, RAB5A, RAB6A, RACGAP1, RAP1GDS1, RAPH1, RBBP5, RBBP6, RBM14, RBM15, RBM25, RBM39, RBM48, RBM5, RBM7, RBMX, RFPL1, RFPL2, RFPL4A, RFPL4AL1, RFPL4B, RIC8A, RLIM, RNF11, RNF138, RNF168, RNF19B, RNF215, RNF4, RPRD1B, RPS6KA3, RRN3, RSRC2, RSRP1, SAMD8, SAP18, SBDS, SBNO1, SCAF4, SCNM1, SENP5, SERTAD1, SERTAD3, SGK1, SHQ1, SIAH1, SIRT1, SLC16A6, SLC25A36, SLC25A44, SLC30A1, SLC34A2, SLC7A6OS, SMG1, SMG5, SMPD4, SNAI1, SNAPC2, SNRPB2, SNUPN, SON, SQSTM1, STAM, STIL, STK17B, STYX, TAF5, TAF7, TBCC, TBPL1, TCEAL9, TENT4B, TERF2IP, TESK2, TFB2M, TFIP11, TGS1, THAP11, THAP12, THOC5, TIMM10B, TIMM8A, TKTL1, TMEM92, TOPORS, TOR1AIP2, TOR1B, TOX4, TPD52L2, TPRX1, TPRX2, TRA2B, TRIM60, TTC9C, TUBB4B, U2AF1, UBP1, UBR7, UHMK1, ULK2, UPF3B, UQCC4, USP1, USP7, UTP3, VAMP1, VMA22, VPS53, WDR3, WDR47, YRDC, YTHDF3, YY1, ZBTB11, ZBTB35, ZFAND5, ZFYVE1, ZFYVE19, ZIK1, ZIM3, ZNF266, ZNF280A, ZNF281, ZNF296, ZNF394, ZNF408, ZNF473, ZNF586, ZNF596, ZNF597, ZNF639, ZNF668, ZNF669, ZNF679, ZNF705A, ZNF707, ZNF716, ZNF723, ZNF735, ZNF736, ZNF830, ZNFX1, ZNHIT3, ZNHIT6, ZRANB1, ZSCAN4, ZSCAN5A, ZSCAN5B, ZZZ3

Column: table_s7_20230913_ddad186.xlsx-Morula-Unnamed_1
Genes (39): ADM, ARGFX, ATF4, ATG9B, BIK, BTN1A1, C15orf40, CFL2, CFLAR, DDIT3, DDX3Y, DPRX, DRAM1, ESYT1, FKBPL, FUT3, G3BP2, GABARAPL1, IER3, IRGQ, ITGA5, JPT1, KHDC1L, LARP1B, MT-ND1, MT-ND2, MTMR14, NANOGNB, NATD1, PLIN2, RBP7, RPP25, SEC61A2, SKIL, SLC35E4, SLC35F2, TF, TRIM60, UTS2R

Column: table_s7_20230913_ddad186.xlsx-Blastocyst-Unnamed_1
Genes (674): ABCE1, ABCG2, ACAA2, ACAT2, ACO1, ACOX1, ACSL3, ACTB, ACTN4, ACTR3, ADI1, ADK, ADSL, AFG3L2, AGL, AHCYL1, AHNAK, AIF1L, AIMP1, AK2, AK4, AKAP12, AKR1A1, ALAD, ALPL, ALPP, AMOTL2, ANAPC5, ANP32B, ANPEP, ANXA2, ANXA3, ANXA5, AP2M1, AP3D1, APEH, APLP2, APOA1, APOC1, APRT, ARF4, ARHGAP8, ARID3A, ARLN, ARPC1A, ARPC1B, ARPC2, ARPC5, ASAH1, ASRGL1, ATAD3B, ATIC, ATP11A, ATP11C, ATP5F1A, ATP5F1B, ATP5F1C, ATP5F1E, ATP5MC3, ATP5MG, ATP5PB, ATP5PF, ATP5PO, ATP6V0A4, ATP6V0B, ATP6V0D2, ATP6V1A, ATP6V1G1, ATXN10, AUP1, B4GALT5, BASP1, BCAT1, BIN1, BOLA3, BPNT2, BRCC3, BTF3L4, C11orf58, C6orf132, C6orf62, CA2, CACYBP, CALD1, CAND1, CANX, CAP1, CAPN2, CAPZA2, CCNC, CCT2, CCT3, CCT4, CCT5, CCT6A, CCT7, CD24, CD320, CD53, CD55, CD63, CD81, CDC123, CDK6, CFL1, CHCHD1, CHCHD3, CHCHD4, CIAO1, CIAO2A, CKB, CLDN10, CLDN4, CLDN7, CLIC1, CLIC4, CLNS1A, CLTA, CLTC, CNDP2, CNIH4, CNPY2, COA4, COBL, CORO1C, COX11, COX4I1, COX5A, COX7A2, COX8A, COXFA4, CPVL, CSE1L, CTNNAL1, CTSC, CTSL, CYC1, CYP2S1, CYP51A1, DAB2, DAD1, DAG1, DARS1, DBI, DCPH1, DCTN2, DDOST, DDT, DDX1, DDX17, DFFA, DHCR24, DHCR7, DHFR, DLAT, DLD, DMAC1, DNMT3B, DNMT3L, DSG2, DSP, DTYMK, DUS1L, DUSP6, EBP, ECHS1, ECPAS, EDF1, EEF1B2, EFNA1, EHD4, EI24, EIF3D, EIF3E, EIF3M, EIF4A1, EIF4EBP1, EIF4EBP2, EIF4H, EIF5A, ELF3, EMP2, ENO1, ENPEP, ENTPD1, EPCAM, EPRS1, ERG28, ERP29, ESRP2, ESRRA, EXOSC8, FABP3, FABP5, FAM120A, FAM3C, FARSA, FDPS, FEN1, FHL2, FILIP1, FKBP3, FLNB, FNBP1L, FOXH1, FOXN3, FTH1, FUNDC2, G3BP1, GABARAP, GALNT10, GAPDH, GART, GATA2, GATA3, GATAD1, GDE1, GHITM, GJA1, GLDC, GLIPR2, GLRX3, GM2A, GNAS, GNG10, GNPDA1, GNPNAT1, GPI, GPRC5A, GPS1, GSTO1, GSTP1, GTF3A, H4C3, HAVCR1, HDDC2, HDGF, HERPUD1, HIKESHI, HMGA1, HMGCR, HMGCS1, HNRNPA3, HPGD, HSD17B12, HSP90AA1, HSP90AB1, HSP90B1, HSPA4, HSPA9, HSPD1, HSPE1, IARS1, IBTK, ICMT, IDH1, IDH3A, IDI1, IFITM1, IFITM3, IFRD2, IGF2BP1, IMPDH2, IPO5, ITM2B, JADE1, JPT2, JTB, JUP, KAT14, KHDRBS1, KHDRBS3, KIF21A, KLF6, KPNB1, KRT18, KRT19, KRT8, KXD1, LAMA1, LAMC1, LAMP2, LAMTOR1, LARGE2, LARP1, LARS1, LASP1, LCP1, LDHB, LGR4, LIMS1, LIN28A, LMNA, LMNB2, LONP1, LPCAT3, LPIN1, LRP2, LRPAP1, LRPPRC, LRRC59, LRRFIP1, LSM4, LSM5, LYN, LYPLA1, LYPLA2, MACROH2A1, MAIP1, MAPK14, MAPK1IP1L, MARCKS, MARVELD2, MAZ, MBD3, MCTS1, MDH1, MDH2, METTL5, METTL8, MGST3, MIF, MKKS, MOB3B, MPZL1, MRPL10, MRPL11, MRPL12, MRPL13, MRPL14, MRPL15, MRPL17, MRPL3, MRPL34, MRPL36, MRPL37, MRPL40, MRPL47, MRPL51, MRPL57, MRPL9, MRPS10, MRPS11, MRPS12, MRPS15, MRPS16, MRPS18C, MRPS2, MRPS24, MRPS27, MRPS30, MRPS34, MRPS35, MRPS5, MSMO1, MTCH2, MTHFD1, MTHFD1L, MTX1, MVD, MXRA7, MYBL2, MYCN, MYH10, MYH9, MYL12A, MYL12B, MYL6, MYO1C, MYOF, NARS1, NCOA4, NDUFA12, NDUFA8, NDUFAB1, NDUFB10, NDUFB2, NDUFB4, NDUFB5, NDUFB6, NDUFB9, NDUFC2, NDUFS1, NDUFS3, NDUFS5, NDUFS6, NDUFV2, NHERF1, NID1, NLRP7, NME1, NME2, NPC2, NRDC, NUCKS1, NUDT5, NUTF2, OAZ1, OLA1, OSTC, OXA1L, P4HB, PA2G4, PABPC1, PAICS, PARK7, PDCD6, PDHA1, PDHB, PDIA6, PDXK, PEBP1, PEPD, PERP, PFKL, PFN1, PGAM1, PGK1, PGM1, PGM2, PHB1, PHB2, PHKA1, PITPNC1, PKP2, PLEKHB2, PLS3, POLD2, POLR2H, POU5F1, PPA1, PPIA, PPIB, PPID, PPP1CA, PPP1R7, PPT1, PRDX1, PRDX2, PRDX4, PRDX6, PRELID1, PRELID3B, PRIM1, PRKDC, PRMT5, PROM1, PRSS8, PRXL2A, PSAP, PSAT1, PSMA1, PSMA4, PSMB1, PSMB3, PSMB4, PSMB5, PSMB7, PSMC1, PSMC2, PSMC6, PSMD12, PSMD14, PSMD7, PTBP3, PTGES, PTGES3, PTGR1, PTMA, PTPRF, PTTG1IP, PUM1, QARS1, QPRT, RAB11FIP1, RAB14, RAB15, RAB18, RAB25, RAB31, RAB3B, RAD23B, RANBP1, RARS1, RBM12, RBM3, RBM47, RBMS1, RCN1, RDH11, REEP1, REEP5, RELL1, RER1, RFLNB, RHOC, RHOU, RPL10A, RPL12, RPL13, RPL14, RPL17, RPL18A, RPL19, RPL21, RPL22, RPL22L1, RPL23, RPL24, RPL27A, RPL34, RPL4, RPL6, RPL9, RPS14, RPS26, RPS3A, RPS4Y1, RPS7, RPS8, RPS9, RPSA, RPUSD3, RWDD1, S100A10, S100A11, S100A13, S100A14, S100A16, S100A6, SAPCD2, SCD, SDC4, SDHB, SDHD, SEC11A, SEC63, SELENOF, SELENOT, SELENOW, SEMA6A, SEPHS2, SERBP1, SH3BP4, SHISA5, SLC12A3, SLC1A3, SLC25A1, SLC25A16, SLC25A3, SLC25A39, SLC25A6, SLC2A1, SLC31A1, SLC35B4, SLC39A1, SLC44A2, SLC5A6, SLC6A19, SLC7A2, SLC7A5, SLC7A7, SLIRP, SLK, SMAD5, SMAP1, SMC1A, SMPDL3A, SNAP23, SNX17, SNX2, SNX3, SNX6, SNX8, SOD1, SOX4, SPARC, SPINT1, SPINT2, SPTLC2, SQLE, SRM, SSBP1, SSRP1, ST13, ST6GAL1, STMN1, STS, SUCLA2, SUCLG1, SUZ12, SYNCRIP, TACSTD2, TAGLN2, TALDO1, TARS1, TAX1BP3, TBCA, TBX3, TCP1, TDG, TEAD1, TES, TET1, TFCP2L1, TFRC, TGFBR3, TIGAR, TIMCC, TIMM13, TIMM9, TJP2, TKT, TLE1, TMBIM4, TMED10, TMED2, TMPRSS2, TMSB10, TNS3, TOMM20, TPI1, TPM3, TPM4, TPST2, TRAP1, TSPAN13, TSPAN6, TUBA1B, TUBB, TUBB4A, TUFM, TXN, TXNDC12, TXNDC5, TXNL1, TXNRD1, UBA2, UBAC2, UBASH3B, UGCG, UPP1, UQCR10, UQCR11, UQCRC1, UQCRFS1, UQCRH, USO1, USP28, VAPA, VARS1, VCL, VCP, VDAC1, VDAC2, VDAC3, VPS29, VPS35, VTI1B, WARS1, WDR18, WDR77, XBP1, XRCC5, YARS1, YBX1, YIF1A, YWHAH, YWHAZ, ZDHHC20, ZFP42, ZMIZ1, ZNG1A, ZPR1
